Paper: PMC10882105
Source: Rummagene, which extracts columns of genes from supplementary tables. Genes are given as human symbols even where the study used another organism, and not in the table's order.

Column: mmc3.xlsx-Tyrphostin_AG_825_vs_Tamoxifen-Sci_WellID
Genes (22): F9, DIO2, C2, UBA7, GPANK1, F10, F8, F2, C7, ACKR2, C4A, MAB21L3, C5, ENPP3, F5, PLEKHM1, MSH5, CENPX, C6, CLIC1, ARHGEF15, F7

Column: mmc3.xlsx-Tyrphostin_AG_825_vs_MG_132-Sci_WellID
Genes (21): GPANK1, F8, MSH5, F7, UBA7, C2, C5, F9, CLIC1, DIO2, C6, C6orf47, C4A, ATP5PF, C7, ACKR2, DIO3, C3, C9, NDUFA2, C12orf57

Column: mmc3.xlsx-Tyrphostin_AG_825_vs_Emetine-Sci_WellID
Genes (21): F7, UBA7, ATP5PF, C7, C3, ARHGEF15, C6, GPANK1, C9, ENPP3, F3, C12orf57, C4A, CLIC1, C5, CD80, MSH5, DIO2, CENPX, BAG6, MAB21L3

Column: mmc3.xlsx-Atovaquone_vs_Mitoxanthrone-Sci_WellID
Genes (22): C5, C7, ATP5PF, NDUFA2, C4A, BAG6, PLEKHM1, ENPP3, CLIC1, ARHGEF15, DIO3, C2, CENPX, F3, CD80, ACKR2, MSH5, MAB21L3, C6, C3, F10, F5

Column: mmc3.xlsx-Epitiostanol_vs_Sanguinarine-Sci_WellID
Genes (5): DIO2, CD80, F10, BAG6, CENPX

Column: mmc3.xlsx-Imatinib_vs_GW_8510-Sci_WellID
Genes (20): NDUFA2, C6orf47, PLEKHM1, F5, ARHGEF15, F2, ENPP3, DIO2, F3, F7, C12orf57, F9, C7, ACKR2, C3, UBA7, F8, BAG6, CD80, MAB21L3

Column: mmc3.xlsx-Imatinib_vs_Emetine-Sci_WellID
Genes (23): F5, C9, C3, F9, F7, ACKR2, CENPX, CD80, C2, F10, C5, PLEKHM1, DIO3, MSH5, F8, ARHGEF15, C4A, ATP5PF, CLIC1, MAB21L3, NDUFA2, F3, BAG6

Column: mmc3.xlsx-Withaferin_A_vs_Mitoxanthrone-Sci_WellID
Genes (25): CENPX, PLEKHM1, ACKR2, C6orf47, C6, F9, C2, DIO2, ARHGEF15, DIO3, GPANK1, C12orf57, ENPP3, CD80, F7, BAG6, C9, C4A, MSH5, C5, F2, C7, UBA7, ATP5PF, F3

Column: mmc3.xlsx-Withaferin_A_vs_Emetine-Sci_WellID
Genes (19): F2, F10, F8, ATP5PF, F5, C3, C9, F3, CENPX, CLIC1, C2, C7, F7, PLEKHM1, UBA7, DIO2, ARHGEF15, CD80, NDUFA2

Column: mmc3.xlsx-Sanguinarine_vs_Atovaquone-Sci_WellID
Genes (21): ATP5PF, C4A, C7, ENPP3, F2, F7, C9, F10, DIO2, NDUFA2, PLEKHM1, CENPX, C6orf47, MSH5, GPANK1, F5, C12orf57, C6, F8, CD80, BAG6

Column: mmc3.xlsx-Mitoxanthrone_vs_Mefloquine-Sci_WellID
Genes (22): GPANK1, CLIC1, F9, BAG6, C5, C2, C3, UBA7, ATP5PF, C12orf57, C6orf47, ARHGEF15, ENPP3, C7, MAB21L3, F5, ACKR2, CD80, CENPX, F8, PLEKHM1, NDUFA2

Column: mmc3.xlsx-Withaferin_A_vs_Sanguinarine-Sci_WellID
Genes (23): C12orf57, F9, F7, C5, GPANK1, NDUFA2, F8, ARHGEF15, C3, F10, C6orf47, CD80, F5, F3, C2, ATP5PF, BAG6, CLIC1, PLEKHM1, C7, C4A, MAB21L3, DIO3

Column: mmc3.xlsx-Terfenadine_vs_GW8510-Sci_WellID
Genes (23): PLEKHM1, CD80, C5, UBA7, C12orf57, C2, MAB21L3, CLIC1, F10, MSH5, NDUFA2, GPANK1, BAG6, C9, ATP5PF, DIO2, ARHGEF15, C6, F8, F2, C4A, DIO3, CENPX

Column: mmc3.xlsx-Mefloquine_vs_MG_132-Sci_WellID
Genes (20): PLEKHM1, DIO3, C3, F8, CLIC1, CENPX, C4A, C6, C7, F7, C9, F10, ACKR2, F3, GPANK1, F5, MSH5, ATP5PF, C2, C6orf47

Column: mmc3.xlsx-GW8510_vs_Withaferin_A-Sci_WellID
Genes (23): F3, C7, C5, CENPX, MSH5, ARHGEF15, C12orf57, BAG6, C6orf47, C4A, C2, GPANK1, F2, DIO2, UBA7, F7, CLIC1, F9, F5, ENPP3, C6, DIO3, C3

Column: mmc3.xlsx-Nicardipine_vs_GW_8510-Sci_WellID
Genes (24): C9, DIO3, F10, UBA7, F9, CLIC1, C12orf57, F7, C7, C3, PLEKHM1, C6, F8, MSH5, NDUFA2, F5, DIO2, GPANK1, C4A, F2, F3, ENPP3, BAG6, ARHGEF15

Column: mmc3.xlsx-Tamoxifen_vs_Atovaquone-Sci_WellID
Genes (20): F7, C3, F9, DIO2, NDUFA2, C5, F3, F10, ATP5PF, C4A, C12orf57, C2, BAG6, CLIC1, MAB21L3, UBA7, DIO3, PLEKHM1, ACKR2, ARHGEF15

Column: mmc3.xlsx-Tamoxifen_vs_Mefloquine-Sci_WellID
Genes (21): ATP5PF, DIO3, UBA7, ENPP3, F8, NDUFA2, C6, MAB21L3, CD80, C6orf47, F9, C9, MSH5, F2, F7, CENPX, C12orf57, GPANK1, BAG6, PLEKHM1, C3

Column: mmc3.xlsx-Tamoxifen_vs_Nicardipine-Sci_WellID
Genes (23): PLEKHM1, MAB21L3, CENPX, C9, F9, ENPP3, C5, DIO3, C3, ARHGEF15, ATP5PF, UBA7, CD80, CLIC1, C4A, F2, MSH5, C6, NDUFA2, BAG6, F10, F8, C2

Column: mmc3.xlsx-Tamoxifen_vs_Terfenadine-Sci_WellID
Genes (21): UBA7, ATP5PF, BAG6, C6, F3, C9, C2, ENPP3, PLEKHM1, F8, ACKR2, C4A, ARHGEF15, F7, GPANK1, CD80, MAB21L3, C7, DIO3, CENPX, NDUFA2

Column: mmc3.xlsx-Tamoxifen_vs_Withaferin_A-Sci_WellID
Genes (22): C2, DIO2, ACKR2, F3, F5, MSH5, C9, C7, CENPX, F10, PLEKHM1, C4A, ENPP3, BAG6, ARHGEF15, C6orf47, NDUFA2, MAB21L3, F2, CLIC1, GPANK1, DIO3
